Gene lists read by software from the paper's tables and supplementary files (Rummagene). Names were converted to human gene symbols, whatever the organism studied; row order is not kept.

Genes (255): ACP6, ADA, ADGRE2, ADGRG2, AHCY, ALDH1A1, ANGPT2, ANGPTL1, ANGPTL7, ANXA11, ANXA4, APEX1, APLP1, AREG, ARG1, ARNT, ARTN, AXIN1, BACH1, BAG6, BIRC2, BTN3A2, CA13, CANT1, CCDC80, CCL11, CCL13, CCL19, CCL2, CCL20, CCL23, CCL25, CCL28, CCL3, CCL4, CCL7, CCL8, CD164, CD1C, CD244, CD274, CD28, CD2AP, CD40, CD5, CD6, CD79B, CD83, CD8A, CDCP1, CDH2, CDHR5, CDSN, CHRDL2, CKAP4, CLEC4A, CLEC4C, CLEC4D, CLEC4G, CLEC5A, CLEC6A, CLEC7A, CLMP, CLSTN2, CLUL1, CNTNAP2, COMT, CRKL, CSF1, CST5, CTSH, CTSO, CX3CL1, CXADR, CXCL1, CXCL10, CXCL11, CXCL12, CXCL5, CXCL6, CXCL8, CXCL9, DAB2, DAPP1, DCBLD2, DCTN1, DDC, DFFA, DGKZ, DIABLO, DNER, DPP10, DPP7, EDAR, EGLN1, EIF4G1, EIF5A, ENO2, ENPP7, ENTPD5, FAM3B, FAM3C, FBP1, FCRL1, FCRL3, FCRL6, FGF19, FGF2, FKBP4, FXYD5, GAL, GALNT3, GDNF, GHRL, GLB1, GLRX, GRAP2, HCLS1, HDGF, HEXIM1, HGF, HNMT, HSD11B1, ICA1, IFNG, IFNLR1, IGFBPL1, IL10, IL10RB, IL12B, IL12RB1, IL13, IL17A, IL17C, IL18, IL2, IL20RA, IL2RB, IL33, IL4, IL5, IL6, IL7, IRAK1, IRAK4, IRF9, ITGA11, ITGA6, ITGB6, ITGB7, ITM2A, JUN, KITLG, KLK10, KLRD1, KPNA1, KRT19, KYAT1, LAG3, LAMP3, LIF, LIFR, LILRA5, LILRB4, LRIG1, LRP11, LTA, LY75, MASP1, MCFD2, MEP1B, METRNL, MGMT, MILR1, MMP10, NADK, NCR1, NECTIN2, NF2, NFATC3, NGF, NOMO1, NPDC1, NPTXR, NQO2, NRTN, NTF3, NTF4, OSM, PADI2, PAG1, PIK3AP1, PILRB, PLXNA4, PPP1R2, PPP1R9B, PRDX1, PRDX3, PRDX5, PRKCQ, PSIP1, PTH1R, QDPR, REG4, RIGI, RNASE3, ROR1, RTN4R, S100A12, S100P, SDC4, SEMA3F, SERPINB6, SERPINB8, SH2B3, SH2D1A, SIGLEC7, SIRT2, SIT1, SLAMF1, SNAP23, SOST, SPRY2, SRPK2, SSC4D, STAMBP, STC1, SULT1A1, SUMF2, TANK, TFF2, TGFA, THOP1, TINAGL1, TNF, TNFRSF11B, TNFRSF9, TNFSF10, TNFSF11, TNFSF12, TNFSF14, TPSAB1, TRAF2, TREM1, TRIM21, TRIM5, TSHB, TSLP, TXNDC5, TYMP, TYRO3, USP8, VCAN, VEGFA, ZBTB16
Column: JDV-40-1682-s002.xlsx-eTable_1-eTable_1_Comparison_of_Proteomic_Expression_Between_Patients_with_MMP_and_HD; JDV-40-1682-s002.xlsx-eTable_2-eTable_2_Comparison_of_Proteomic_Expression_Between_Patients_with_MMP_and_Patients_with_BP

Genes (45): CCL11, CCL2, CCL24, CCL26, CCL7, CD40LG, CSF1, CSF2, CSF3, CX3CL1, CXCL1, CXCL11, CXCL13, CXCL5, CXCL8, CXCL9, FGF2, HGF, IL10, IL13, IL15, IL16, IL18, IL2, IL20, IL21, IL22, IL27, IL2RA, IL3, IL4, IL5, IL6, IL7, IL9, KITLG, LIF, MIF, MMP1, TNFRSF8, TNFSF10, TNFSF12, TNFSF13B, TSLP, VEGFA
Column: JDV-40-1682-s002.xlsx-eTable_4-eTable_4_Differential_Luminex_Assay_Results_in_Patients_with_MMP_vs_HD; JDV-40-1682-s002.xlsx-eTable_5-eTable_5_Differential_Luminex_Assay_Results_in_Patients_with_MMP_vs_BP

Paper: PMC13613347
